Paper: PMC13791916
Gene lists read by software from the paper's tables and supplementary files (Rummagene). Names were converted to human gene symbols, whatever the organism studied; row order is not kept.

Column: 12951_2026_4994_MOESM1_ESM.docx-0-No
Genes (6): CD1A CD1D KRT1 KRT3 KRT4 KRT5
